Paper: PMC11927299
Source: Rummagene, which extracts columns of genes from supplementary tables. Genes are given as human symbols even where the study used another organism, and not in the table's order.

Column: iovs-66-3-33.nxml-Table_1-Cytokines
Genes (16): CXCL14, CXCL13, IL11, IL13, CCL2, CCL26, PF4, CCL19, IL9, CCL18, IL2, BDNF, IL4, CXCL11, IL10, TNFSF11

Column: iovs-66-3-33_s001.pdf-1-Cytokines
Genes (16): CCL21, IL15, IL6, CCL4, CXCL6, CCL22, CXCL5, CXCL13, PECAM1, CCL2, HGF, CCL3, CXCL14, CCL5, NTF3, CCL27

Column: iovs-66-3-33_s001.pdf-2-BMP-10
Genes (32): IL17A, EGF, CCL13, NTF4, CCL11, IL9, CCL24, TNFSF11, PIGF, IL10, IL13, CXCL11, CCL20, VEGFA, IL34, CXCL2, PF4, ICAM1, SERPINE1, XCL1, IL3, IL7, BDNF, IL4, CCL26, CCL17, CX3CL1, GDF2, CCL28, IL5, IL17C, CCL19

Column: iovs-66-3-33_s001.pdf-3-IL-1α
Genes (20): CCL18, CXCL10, CXCL1, IL27, CCL7, PPBP, IL2, CCL8, CCL23, CXCL9, CCL1, IFNL2, CCL25, IL11, IFNL3, IL18, FGF1, CCL14, CXCL16, IL1RN
